Paper: PMC10795179
Source: Rummagene, which extracts columns of genes from supplementary tables. Genes are given as human symbols even where the study used another organism, and not in the table's order.

Column: Table_1.xlsx-S1_Gene_PANoptosis-Table_S1_PANoptosis_Gene
Genes (16): AIM2 CASP1 CASP6 CASP8 FADD MAP3K7 MEFV NLRP3 PSTPIP2 PYCARD RBCK1 RIPK1 RIPK3 RNF31 TNFAIP3 ZBP1

Column: Table_1.xlsx-S4_DEG_PANoptoCluster-PANoptosis_cluster-1_VS_cluster-2
Genes (40): BATF2 CMPK2 DDX60 EPSTI1 ETV7 GBP1 GBP3 GBP4 GBP5 HERC5 IDO1 IFI27 IFI44 IFI44L IFI6 IFIH1 IFIT1 IFIT2 IFIT3 IFIT5 ISG15 LAMP3 LY6E MX1 OAS1 OAS2 OAS3 OASL P2RY14 PARP14 RIGI RSAD2 RTP4 SAMD9L SERPING1 SOCS1 SPATS2L USP18 XAF1 ZBP1

Column: Table_1.xlsx-S4_DEG_PANoptoCluster-PANoptosis_cluster-2_VS_cluster-3
Genes (47): APOL6 BATF2 CASP5 CMPK2 DDX60 EPSTI1 ETV7 FBXO6 GBP1 GBP3 GBP4 GBP5 GBP6 HERC5 IDO1 IFI44 IFI44L IFI6 IFIH1 IFIT1 IFIT1B IFIT2 IFIT3 IFIT5 ISG15 LAMP3 LAP3 LY6E MX1 OAS1 OAS2 OAS3 OASL P2RY14 PARP14 POLB RIGI RSAD2 RTP4 SAMD9L SERPING1 SOCS1 SPATS2L TAP2 USP18 XAF1 ZBP1

Column: Table_1.xlsx-S5_DEG_PANoptosis-DEG_PANoptosis
Genes (48): APOL6 BATF2 CASP5 CMPK2 DDX60 EPSTI1 ETV7 FBXO6 GBP1 GBP3 GBP4 GBP5 GBP6 HERC5 IDO1 IFI27 IFI44 IFI44L IFI6 IFIH1 IFIT1 IFIT1B IFIT2 IFIT3 IFIT5 ISG15 LAMP3 LAP3 LY6E MX1 OAS1 OAS2 OAS3 OASL P2RY14 PARP14 POLB RIGI RSAD2 RTP4 SAMD9L SERPING1 SOCS1 SPATS2L TAP2 USP18 XAF1 ZBP1

Column: Table_1.xlsx-S8_PANgene_feature-Gene
Genes (16): CMPK2 GBP5 IFI44 IFI44L IFIH1 IFIT1 IFIT2 IFIT5 PARP14 RIGI RSAD2 RTP4 SOCS1 TAP2 XAF1 ZBP1

Column: Table_1.xlsx-S11_Diff_PANscore-Gene
Genes (56): APOL6 ATP9A BATF2 BTN3A3 CASP5 CMPK2 DDX60 EPSTI1 ETV7 GBP1 GBP3 GBP4 GBP5 HERC5 IDO1 IFI27 IFI44 IFI44L IFI6 IFIH1 IFIT1 IFIT2 IFIT3 IFIT5 ISG15 LAP3 LY6E LYSMD2 MMP8 MX1 OAS1 OAS2 OAS3 OASL OLFM4 P2RY14 PARP12 PARP14 PCOLCE2 PDE4B PLAAT4 POLB RIGI RSAD2 RTP4 SAMD9L SERPING1 SPATS2L STAT1 TAP2 TDRD9 TRANK1 USP18 XAF1 ZBP1 ZCCHC2

Column: Table_1.xlsx-S14CellMarker-Gene
Genes (18): CCR7 CD14 CD160 CD27 CD37 CD68 CD79A CD8A CD8B GNLY GZMK IL7R MS4A1 NKG7 PF4 PLA2G12A PPBP S100A12
